Gene lists read by software from the paper's tables and supplementary files (Rummagene). Names were converted to human gene symbols, whatever the organism studied; row order is not kept.

Genes (15): ACTB, NDUFA11, FLNB, NCKAP1, NUBPL, SLC3A2, NDUFS1, LRPPRC, MYH9, OXSM, GYS1, PRDX1, RPN1, SLC7A11, TLN1
Column: 262_2024_3883_MOESM1_ESM.docx-1-FLNA

Paper: PMC11861452
